Paper: PMC10010564
Source: Rummagene, which extracts columns of genes from supplementary tables. Genes are given as human symbols even where the study used another organism, and not in the table's order.

Column: pone.0281981.s004.xlsx-Sheet1-Unnamed_0; pone.0281981.s004.xlsx-Sheet1-Unnamed_10
Caption: and similarity (63.4%) and, smallest gap (28.3%) compares to any other pair of HubGs (**S2 File**)  (I) Multiple Sequence Alignment (MSA) Results for HubGs. (II) Identity, Similarity, Gap and Score matrices based on the alignment results of HubGs. (III) Phylogenetic tree of HubGs.(XLSX)  Click here for additional data file
Genes (8): IL6, REL, AURKA, MMP2, AURKB, FBXL3, OAS1, STAT4

Column: pone.0281981.s004.xlsx-Sheet1-Unnamed_20
Genes (9): AURKA, AURKB, OAS1, OCA2, FBXL3, REL, MMP2, STAT4, IL6

Column: pone.0281981.s003.xlsx-Sheet1-I_Binding_Affinities_with_the_Top-Ranked_Target_Proteins_Proposed
Caption: than or equal to -7.0 kcal/mol with all of our suggested receptors (Section-I in **S1 File**)  (I) Binding score of the interaction of targeted proteins with targeted drugs. (II) Binding score of the interaction of published proteins with proposed drugs and published drugs.(XLSX)  Click here for additional data file
Genes (19): CXCL8, REL, MMP2, IL6, AURKA, IRF7, ICAM1, ESR1, TNF, MEIS1, OAS1, STAT4, MYC, PBX1, CASP3, SRF, FBXL3, AURKB, STAT1
